Paper: PMC10946150 (part 2 of 3)
Gene lists read by software from the paper's tables and supplementary files (Rummagene). Names were converted to human gene symbols, whatever the organism studied; row order is not kept.

Column: 12951_2024_2364_MOESM5_ESM.xlsx-DEG_CD4__Naive-Gene_Symbol
Genes (1598): TNFRSF14 ARHGAP9 ARHGAP45 GNPTAB MAL NDUFB9 TMEM248 DEF6 TTC19 RPL18A ARL4C CAPZA2 CSGALNACT1 CNN2 RBM39 N4BP1 OCIAD2 SEPTIN6 NOL7 HSP90AA1 P4HB POLR2J3 ENSA GLIPR1 CALR THAP11 ARRB2 APRT EML4 OSTC RSF1 TSTD1 OST4 RPS23 SELL JUNB B2M CLNS1A NFKB2 CNOT7 SH3BGRL BCL9L IL7R RBBP4 SNRPF ZFP36L2 CLEC2D NCBP2AS2 SYPL1 SUMF2 SMIM26 ZMAT2 MYL6 UBE2B LAT NUCLEOLIN EEIG1 TERF2IP EIF4A1 PLAAT4 RPL13A LDHB SNRPD2 ARPC5 CHMP7 SERPINB1 CLK1 PPP1R12A RPL32 SSR4 ETS1 YPEL5 IL4R POMP RNF125 AKAP17A PSMB4 EIF3H COMMD2 MICOS10 CD46 NDUFA3 ERBIN UQCRB IFITM2 CD74 FTL EEF1A1 UBB HLA-C SLC2A3 MKRN1 PCM1 PSMC1 METAP2 SRSF3 IKZF1 UFC1 OCIAD1 TCEA1 ENY2 TRABD2A CMPK1 HNRNPC GADD45B UBE2D3 UBA52 MBD2 RPL31 CD99 LAMP1 CFL1 DDOST NDUFS7 FAU RPS21 PPCS DYRK2 RBM25 TNRC6C CCZ1 RABAC1 SNX6 CDKN2AIP SH3KBP1 HNRNPF ATM CD37 IRS2 RPL29 HADHA RNH1 RHOA MT1X ANAPC5 CCDC66 FKBP1A CD48 COPS6 HDAC1 RPL38 UBC PPP4R3A ABRACL RHOH TMEM243 GGA1 ACTB PSMB3 USP15 ITPKB LPXN UBE2R2 TAF15 RANBP1 DOK2 SNRK RPS26 CCNDBP1 MRPL23 SLFN5 ASXL1 SRSF6 C9orf78 MLXIP PPHLN1 TMED2 RBM6 NDUFA13 ARFGAP2 UBTF SATB1 IL2RG ARLN RNF126 GPSM3 POLR2I FOSB CHMP3 SELENOH VAMP2 RPS24 CCR7 UTY FKBP8 COX7A2L BOD1L1 MAML2 RAB2A TMSB10 PSMB1 TMA7 NDUFC1 MT-ND3 TMEM204 ARGLU1 PSMG2 CCT6A NAP1L4 CD47 CCNL1 KANSL1 EIF3D ATP5MG FAM133B NELL2 COXFA4 CCT7 CWF19L2 PHB2 C12orf57 SPCS1 N4BP2L2 SRSF5 CTDSP1 LNPEP EPC1 RAB7A RBM26 MT-CO1 IREB2 HMGN1 PSMA1 BRK1 STAT4 TTC3 ATP5F1B SRP9 PJA2 MRPL21 GPX4 HMGN2 MAP2K2 EID1 TTC39C ATP5IF1 PKM RPS15A TRAPPC6A DDX5 RPL7A URI1 CYRIB YWHAQ RPL10A ISCU YBX1 CALM1 CD5 TKT RPS10 CSNK1A1 PHIP AIF1 RAN CELF2 JAK1 MSN MATR3 RAC1 TXNL4A SKP1 YIPF4 HIP1R COPE PNPLA2 LENG8 LRRFIP1 RPL23A SNRPD1 RBM17 DDX39B PGAM1 NOP56 PFN1 RGS10 NIFK PRPF8 FRG1 EIF3A GZMM MAP3K2 UBA2 SPSB3 RNMT TBC1D10C NOSIP WDR33 LSM3 CCT4 BAZ2A TGFB1 CREBRF SEPTIN1 ANKRD49 HCLS1 RALY IL6ST SRSF9 ERGIC3 MAGED2 ELF1 PSMA7 CD3E THEM4 ARHGDIA ARID5A PTGES3 RBM8A KDELR2 OLA1 FAM174C TRAF3IP3 OSER1 PCGF5 PGLS PUF60 PTP4A2 PPP4C GBP2 HNRNPM DAZAP2 ZNF511 SLC25A6 NSA2 ZMYM2 CLEC2B NDUFAF8 CDK11A BTG1 PPP1R7 CD96 CIB1 HINT1 SP3 CCT3 NKTR GNB2 LSM4 SENP7 KIF5B SVIP SNF8 SFSWAP WASF2 CTSL SRSF11 EIF2S3 DGKZ ATP5PB IQGAP1 PHF1 MLF2 GYPC AAK1 RPS12 GSTK1 PPIA FAM177A1 FOXP1 CD55 PNN LEPROTL1 FBL EPB41 SNRPE KMT2A DNPH1 EIF1AY RPS19 SUMO1 VAPA KDM2A MT-ATP8 ATP5F1A KLF2 DAP3 ATP5F1D STMP1 DDX3X RPS7 LRPAP1 EIF3G UQCR10 DGUOK DUT PQBP1 ELF2 TPM3 RPS8 R3HDM2 HBP1 CNOT2 TRIR RPL15 C19orf53 LRRC75A ATP5MK RHOF ATP6V1F NBEAL1 SEC11A HLA-B KHDRBS1 ARID4B UPP1 DGKA TSC22D3 ABHD14B CRLF3 CHD2 DNTTIP2 ATP5PF HSP90B1 SH3YL1 BEX4 ARL2BP PTPN7 MXI1 STRAP CWC15 ATP5MJ NOP10 ENO1 ZC3H8 EIF5 PRDX5 GIMAP1 HLA-E TCF25 RNF166 P2RY10 RASA3 RAB21 GCC2 ADTRP GON4L INTS10 SKI HP1BP3 GOLGB1 OXA1L SUPT5H NDUFB1 BPTF RNF7 DNAJC7 CSNK1D EIF3I IGF1R BUD31 EVI2B PABPC4 RBM3 CASP8 HEBP2 SLC38A2 FBXO7 PCNP SUSD3 TRABD RPL21 NONO FAM107B CIRBP COX16 KPNB1 NFKBIA TPT1 ATP5F1E HPCAL1 ZFP36 RFC1 C1QBP HNRNPA0 SNU13 COPA HNRNPK TACC3 DBNL COX8A MORF4L1 RPL4 PSMB9 STT3B MYL12A UBE2D2 PDCD2 PAK2 SPINT2 CD27 MYC ANP32B RBM27 CLTA HDAC7 OGA NDUFA10 MRPS7 H2AZ2 SLTM SERP1 MRPL33 EMC4 HLA-A DUS1L MARCHF6 RBMS1 EIF2A MLLT6 POLD4 EIF5B GPATCH8 TESPA1 CNBP TMEM219 MBP S1PR4 MAPK1IP1L GDI2 TRA2A RPS19BP1 BAX CHCHD10 ARL6IP5 MAZ WDR83OS TMEM63A YWHAZ CCNY RPL27A RTF1 PRMT2 SIPA1 ANKRD12 TOMM22 GADD45GIP1 BZW1 NOG STK38 MSL3 BRI3 STK10 EEF1B2 EWSR1 ANAPC16 RNPS1 ARPC3 KRAS RNF138 RETREG1 RPL7L1 MYADM MZT2B MAGOH FGD3 CSNK2B PRDX2 UGP2 PSMD8 RPL30 GRAMD1A RHBDD2 MZT2A GGNBP2 CD247 TMEM258 RPL24 POLR1D PARK7 PLAC8 DAD1 STMN3 RPS20 CPNE1 ITSN2 FXYD5 SUN2 NLRP1 CD52 TMC8 TMEM259 ADH5 RPS3A RGCC SPCS2 SPOCK2 EIF3F RPL19 REX1BD YY1 MAP1LC3B RPL9 LCK ARF1 GMFG H3-3A RBM38 PIK3IP1 ITGB7 C16orf54 NDUFV2 ARL6IP4 ARHGEF1 TLK1 EIF4G2 ZNF394 RCAN3 BLOC1S4 PAG1 PPM1K SRP14 USP36 S100A6 CAMK4 PSMD7 TPP2 PPP1R10 PRRC2B P2RY8 CHD3 ABLIM1 SERBP1 OGT ARPC4 OAZ1 TMEM14B RPL6 RESF1 EIF3L CHD1 CORO1A TSHZ2 CFLAR DDT GPBP1 SF3A2 SSB NUB1 NR1H2 SOCS3 NR3C1 CCND3 VIM MED4 TMBIM6 TCP11L2 MT-CYB BAZ1A TMEM59 SPTBN1 ROCK1 NUMA1 KLF13 OFD1 PPP1R15A RB1CC1 GOLGA4 TRMT112 RAB5C PTPRC UBE2G2 PASK OTUB1 PEBP1 ALDOA RPL36AL CCDC12 LONP2 SUMO3 FOXN3 RPS18 NFATC3 ADD3 GSPT1 WBP11 NDFIP1 CEBPZ ZNF24 ZC3HAV1 NDUFA12 CTDNEP1 CAST SBDS ARPC1B ARHGAP15 NUDT16L1 DUSP1 RACK1 FNBP1 CIRSR EMB HMGB2 BRD7 GRB2 AURKAIP1 GTF2I NEDD8 TSR2 LAMTOR5 RBM4 NFATC2IP DNAJA1 MFF SFI1 C1orf56 CHD7 DDX17 SSBP1 MT2A CNPY3 CCNG1 TGOLN2 PTBP1 TNIP1 GIMAP7 VDAC2 MED15 RORA SUB1 FYN DNAJC19 HMGB1 SF1 NDUFA5 ACTR3 NDUFA2 S1PR1 NDUFC2 RPL26 GIMAP5 FAM162A TBCC TRA2B PSMD4 KDM7A NOP58 DDX18 HSPA5 BEX3 MOB1A CYTIP TNFAIP8 CANX H2AZ1 ARPC2 CD3D EPHB6 EMC3 DNMT1 ERH PLP2 SLU7 PTPN2 TMEM50A PSAP CSNK1G2 LAMTOR1 CAPZB RIPOR2 STUB1 RPS16 SCML1 CREBZF CALM2 SAT1 SOD2 POLR2J SS18L2 LSM5 H4C3 RPL37A TAX1BP1 UBE2L3 MIF TUBB ATP6AP2 COX14 TLE4 HIF1A FAM32A RPS13 SERF2 CDC42 FMNL1 ITGB2 THUMPD1 ZC3H7A MRPL9 XBP1 CYBA SET RPL37 TECR FXR1 GTF2A2 FCMR TRAM1 PSMB6 TNRC6B ARHGAP30 MAX HNRNPA3 SMDT1 MPHOSPH10 YPEL3 COX5B RAP1A MDM4 SNX9 CSK MT-ND4 NSMCE1 RPS5 H1-10 SKIL UBE2N RASSF3 ANKRD13D S100A11 SMARCE1 IGBP1 PSMB7 MARCHF7 DDX21 HERC1 HNRNPDL OXNAD1 NDUFA1 GNAI2 DPP7 SPTAN1 CRIP1 PPA1 PSMC5 BTF3L4 PLK3 COX7A2 KDM5A CENPC RPL17 ARHGDIB SAR1A PSMB8 BRD4 RICTOR BCAS2 COX4I1 LMAN2 DENR NASP TMEM41B SOD1 SMIM7 EIF3K AKNA CDK13 KLF3 SEC61G DDX46 COTL1 PAN3 DEK SFPQ KAT6A NDUFA6 CACYBP SMAP2 HNRNPUL1 F8A1 CITED4 EIF3M PTP4A1 SRP72 TPI1 PABPC1 BBLN RPL8 ZNF655 RPS11 SMG1 CYTH1 MTCH1 MPHOSPH8 CYLD ELP2 COX19 RPL22 JTB PPP1R14B CRBN NAA38 ATRX YWHAB HECTD1 COL18A1 LEF1 CIAO2B ACTR2 EIF3E ALKBH7 HNRNPA1 SNW1 ANXA7 ZNF638 STK17A SEPTIN9 MTDH COX7C SDCBP PSMD6 RPLP1 PDE3B GAPDH MGAT4A CSDE1 HLA-F SNX3 ALKBH5 BPGM REST SF3B5 PHF20L1 KTN1 TMEM123 IL32 EEF1D FLT3LG APBA2 TNFRSF25 EIF1B TAF10 AFF4 PPDPF SARAF SURF1 RBBP6 R3HDM4 SRGN NDUFB10 CDKN2D DBI RNPEPL1 MAN1C1 STAT3 THOC7 VPS51 NAE1 TUFM TMEM165 SAP18 VSIR AKAP13 SMURF2 RNF213 DGCR6L UQCRC2 CD44 RNF145 ZNF800 TAOK3 FBXO33 DNAJC8 BIN1 ATF4 AP2M1 SF3B1 OSBPL8 TBCA TGFBR2 ARHGAP4 S100A10 TMSB4X S100A4 PDCD6 ADD1 ARRDC2 PSIP1 RAC2 RTF2 TSN SELENOW FOS NDUFS8 MRPL57 TRAPPC2L TRAPPC1 MT-CO2 SSU72 SSH2 FIS1 ACTN1 ITM2B NIPBL NME3 CCAR1 ARF5 RPS27 RPS6 ANP32E PCBP1 LDLRAP1 JUND SECISBP2 NDUFB2 NUDC LIMD2 TXN2 SRSF2 WHAMM PITPNC1 PCF11 SRRM2 TAF7 MT-ND4L LAPTM5 RPS9 ARRDC3 ILF2 PITHD1 ANKRD11 SP110 NCF1 HNRNPR CCNH MYCBP2 RPL3 COMMD6 CTSS CHMP4A ATP6V0E1 JUN NUCB2 SFXN1 SIGIRR ANP32A RPL35A ANKRD44 RPS25 RASSF5 TOMM7 ZNHIT3 PPT1 IER2 DNM2 ELOB CMSS1 TSPYL1 MRPL54 EDF1 UFD1 WIPF1 RPLP0 KMT2C WBP2 MTERF4 UXT EIF1 COPS9 ANXA2R ATP5MC2 BLOC1S1 SNRNP200 SLC8B1 ZEB1 RPL10 RPS27L PET100 NDUFB4 BCL11B AP3M2 LAMTOR4 PHC3 ASH1L RIF1 CD53 ZRANB2 CAND1 RWDD1 RPL23 NOP53 SETD1B ATP5F1C GABARAPL2 KRR1 WSB1 PLEKHO1 GHITM FAM204A SYNE2 NFKBIZ BNIP3L MED6 RPS27A YIPF5 ATG12 ISG20 KLHL24 PACS1 ARL6IP1 RPL18 SLIRP SELENOM DIP2A PRPF6 SNRPD3 CDKN1B CXCR4 PBXIP1 CUL3 TXNL1 WNK1 TUBA1B SLC38A1 TMC6 ATP5PD USP34 SIRAL2 UBE2I PDIA3 MT-ND2 LSM14A TC2N MEAF6 EIF4B TTC14 ZNF207 CHCHD2 RPLP2 PRKAR1A NDUFS5 PSMA4 PAXX TMED4 SNRPG SSR2 GPX1 ZC3H15 PDCD4 NEMF BUB3 IRF2BP2 NLRC5 EIF5A TUBA1A HNRNPU METTL9 RPL12 PGK1 PTMA TAF9 GNB1 UQCRQ CALM3 SCAND1 MDH2 PHF3 PPP1CC KMT2E DDX3Y SH3BGRL3 APEX1 ATF7IP2 TES HAX1 UBXN4 RTN4 SEC61B CDV3 CD164 ATP6V1G1 PRDM2 SNRPC XRCC5 SREK1 CYCS TRAPPC10 YME1L1 BCLAF1 PYURF COX7B ZFP36L1 ZBTB7A SPCS3 CTSD RPS3 STK4 JAK3 SLC25A3 U2AF1 NAP1L1 GNAS NSRP1 KRT10 UQCRH TMED10 RPL7 BBX ARID4A PTPRCAP SMU1 CD69 HNRNPH3 MYH9 ZNF706 C11orf58 PMPCB DNAJB1 PAFAH1B1 FNBP4 U2SURP CD8B RPN2 LARP7 SESN3 SP100 PPP1CB LDHA CCM2 RPL34 RHOG SF3B2 BIRC3 TSPYL2 JOSD1 CREM DDX39A VAMP8 KRTCAP2 GUK1 G3BP1 CDC37 SON RPL22L1 BIN2 H3-3B MT-ND5 MDH1 PRKCA PRR13 CDC42SE2 RELB DNAJB6 RPS4Y1 TXK SEC62 ILF3 AIMP1 SNRPB GTF3A SRSF10 NCOR1 BTG2 FOXO1 DDX24 PPIG MACROH2A1 RSRC2 RPS2 UBXN1 COX6A1 NDUFB11 AKAP9 BICDL1 UCP2 RAP1B PSME1 ITK CUTA POLE4 USE1 EIF3B SELENOF RPS14 IK DCTN3 LITAF HCST CCDC69 RPL36A COX5A CDC42SE1 MRPS15 PRDX1 IL16 ZNF276 MAP7D1 PPIB CCNI RPS15 RBIS GLOD4 HNRNPD PIM1 ARF6 LSM7 EEF2 SINHCAF DNAJA2 SERINC5 ZNF274 ANXA11 EIF1AX PPP1R2 CITED2 MRPS21 HNRNPH1 DHX36 LSP1 ZNF101 YTHDF2 NCBP2 TLE5 G3BP2 ADI1 UBL5 TNFAIP3 RTRAF DDX6 PKN1 PCBP2 COA1 SUPT4H1 HIGD2A ATF6B MRPL52 NDUFA11 PSMC3 WAC RNF114 ODC1 SC5D HMGN3 LTAP1 SAMHD1 RPL14 ATP5PO GSTP1 IMP3 ITM2A SLC25A5 RPL11 PRPF40A SF3B6 RPS4X MYL12B UBAC2 MRPL20 ZNF292 RBMX CHURC1 SNRNP70 SAFB2 RSL24D1 CCDC85B TRMT10C RBL2 NHP2 SEMA4D RAD23A GLRX HSPE1 TCF7 RPL39 MAF1 PRKCH BNIP2 TSNAX GRK2 POLR2C PCSK7 SDHA ACP1 NDUFAB1 MYLIP DYNLRB1 CGGBP1 USF2 ATXN7 TPR ANXA1 BSG SUMO2 RASGRP2 RPL41 TAPBP DNAJB14 SLC3A2 CD81 IDI1 LUC7L3 MLLT3 PNISR LBH LCP1 RNF168 PNRC1 BTF3 AIP TAF1D XRCC6 UQCRFS1 WDR74 FTH1 RPSA USP3 COX6B1 ANKH HNRNPA2B1 ATP5ME CCT8 MRFAP1 BEX2 ATP5MF CAMLG RPL35 PA2G4 PFDN1 ZBTB1 C6orf62 PRDX6 PRELID1 RPS29 MOAP1 DHX9 MICOS13 ADAR FYB1 STK17B RNASET2 HSPA9 MPC1 RPAIN AKAP8L NACA SELENOT CD2 CYFIP2 UBALD2 PRP4K PFDN5 SRRM1 NDUFS6 MT-ATP6 SYAP1 MRPL11 EAPP PRPF38B NSMCE3 RAD21 DAZAP1 TSPAN14 VPS28 GPR183 ABHD17A PLEC TMEM230 AP2S1 HSPA8 ZBTB35 DRAP1 SIVA1 PAPOLA MBNL1 TOMM20 FHIT IFITM1 CEBPB DDX27 CCNC LTB TSPO ACTG1 AKIRIN1 ST13 NUCKS1 IRF1 ATRAID RNF216 JADE1 RBX1 GNG5 SQSTM1 WDR82 MED10 PIK3R1 BIRC2 BTN3A2 EIF2S2 HSD17B11 HSP90AB1 PMEPA1 APH1A EIF4H TBC1D15 PHF11 MT-ND6 YPEL2 ESD NECAP2 SMARCA5 AQP3 COX6C BRWD1 SELENOK NPM1 CBX3 CNOT6L THOC2 NCK2 ORMDL1 CHMP4B CCSER2 ACAP1 ERP29 CD7 GRK6 ATP5MC3 RPS28 ANKRD36 SORL1 SMPD1 RPL28 SNRPB2 RPL5 RPL27 SYF2 TGIF1 NSD3 CAP1 CD3G BCL7B POLR2L GLG1 RBM23 RBM5 SCAF11 EMP3 IDS XRN2 EXOSC6 JMJD1C BUD23 ZC3H13 TAGLN2 PRRC2C NDUFB7 KLF6 CCDC59 STAG2 USP16 SMCHD1 RPL36 CAPZA1 MCL1 SEPTIN7 ATP1A1 HSPD1 AMD1 SRSF7 RSRP1 MT-CO3 TRIM28 EVL PDAP1 PPP1CA CD6 ICAM3 RSL1D1 PSME2 YTHDC1 MRPS18C KIF2A EIF4A2 RPL13 PDE4D WIPI2 MCUB NDUFB3 TUT4 SNRPA1 GLRX5 MXD4 CCDC57 RASAL3 CSTB DRAM2 MT-ND1 MARCKSL1 PAIP2 CEMIP2 PPP2R5C FUS MFNG WTAP THRAP3 CCT2 TXNIP

Column: 12951_2024_2364_MOESM6_ESM.xlsx-DEG-Gene_Symbol
Genes (1602): GAPDH RPS16 OXA1L PSMD13 MT-CO2 TSR2 KRTCAP2 MYLIP DDX39B NELL2 WHAMM LTAP1 BNIP3L NDUFA2 SRRM1 SUMO3 SMU1 RNF7 TAPBP ADAR RUNX3 ANXA2R ANKRD11 C12orf75 CSTB CDC42SE2 MT-ND5 ARF5 TAF10 ANXA11 TNFAIP3 ORMDL1 KMT2C SREK1 PRDX5 RPL38 BIN2 YIPF5 SMARCE1 WDR82 SPTBN1 ZMAT2 TUBA1A CSK MSN UQCRH MAL U2AF1 PSMB3 PLEKHO1 DDX6 OTUB1 CDC42SE1 TMEM258 TPI1 TNRC6B PABPN1 F8A1 RGS10 RPL13A PPP1R14B CELF2 ETS1 ARID5B GPATCH8 SNRPD1 RNF19A PNISR RTN4 ARRDC2 PDCD4 RBM26 NARF ARID5A MRPS6 MARCKSL1 ILF2 PSAP IL7R GTF2A2 CDK13 UQCRB WDR74 PDE3B OSER1 NCF1 HNRNPL PTPN7 EIF3G ATP5MK SH3BGRL PMPCB NKTR TMEM14B UBXN1 BPTF TNIP1 SCAF11 TPP2 CAPZA1 DNAJB6 H3-3A LYAR SF3B6 TTC19 PHB2 SSNA1 UCP2 SMDT1 SNRPA1 CD6 NDUFB1 TOMM7 MICOS13 EIF3B CHMP2A CNOT7 RSL24D1 HCST PRELID1 ATP5MC2 FAM32A UBB LAPTM5 SAR1A BICDL1 EML4 OS9 DBI PTP4A2 RIF1 RBM23 HNRNPH1 PDIA3 HLA-F CYBA ARID4A RPS21 RBM27 CYFIP2 IMP3 SF3A2 MT-CYB UBALD2 RPS10 RPL34 SNF8 CAMLG LRRC75A VAMP8 HSD17B11 MLLT3 CSNK1A1 ZRANB2 MICOS10 RNF125 STT3B MRPL41 LSM5 RPS4X CHD3 HSP90AA1 P2RY8 C1QBP ADH5 ZNF101 RPS11 RBL2 EIF4G2 OSBPL8 CD52 SPTAN1 PPT1 PTGES3 TBCA COX7C RPS27A ROCK1 EIF3E DNAJB14 SHFL NCK2 MACROH2A1 LAT B2M NUCKS1 PSMD4 ZNF706 ALKBH7 PSMB6 FAM174C SOD1 HMGN2 PRPF40A CAMK4 WAC NDUFB3 HEBP2 ATP5MG SOCS3 COX5B GNLY MT-ND3 PIM3 TPR RSRP1 S100A10 TGOLN2 MDH1 BEX3 KDM5A COX14 FKBP1A KHDRBS1 SIRAL2 DEF6 TRIM28 HNRNPUL1 TESPA1 GLIPR1 RWDD1 POMP MT-ND4L TAF9 CEMIP2 RAD21 ZNHIT3 LDHB TMEM41B DUT BTF3 P2RY10 HMGN1 RNMT SIPA1 DDT TAF7 DDX17 SP110 METAP2 PRPF6 HNRNPF LAMTOR1 PLK3 TAF15 RSRC2 TMSB4X SNRPC SNX3 SECISBP2 PABPC4 PDAP1 ARL2BP UBE2B EEIG1 OSTF1 UFC1 NUDT16L1 BNIP2 BCL11B PLP2 NCBP2AS2 SELENOW SLC25A6 PPP1CB GRK2 TPT1 ARHGAP30 EIF2S3 RSF1 SATB1 SERBP1 BBX RNF166 NDUFS8 SPCS3 C12orf57 RASA3 PRPF38B TMEM123 NCBP2 MSI2 NFKBIA RPN2 PTPRC MYCBP2 PSMD8 GIMAP5 UBE2D2 PPP1R10 HMGB1 OPTN NECAP2 RAB2A RETREG1 BTG1 NAA38 CD99 NFATC3 RHOH ANXA7 NOSIP ATM NLRP1 CD3D ARL6IP1 RBX1 COPS9 PSME2 C16orf54 HSP90AB1 ATP5F1E KDM2A MAP7D1 NSRP1 NPM1 GOLGA4 RASGRP2 EDF1 ELP2 KRAS DAZAP2 CHD2 KAT6A S100A11 SCAND1 NDUFA5 SLC25A5 EMP3 CNOT6L COX7B UQCRQ TCEA1 MAZ RPLP2 SRRM2 RPS5 EXOSC6 ABHD14B RFC1 ASH1L NACA BRI3 TMEM259 KRR1 RABAC1 RNASET2 SEPTIN9 MYC PTPN2 SSR4 PLEC TRA2B NKG7 RNH1 NOP53 OCIAD2 TLE5 SLFN5 ISG20 ARHGAP4 PSMA7 MYH9 BZW1 RPL31 GHITM TTC3 NDUFAF8 GUK1 NSMCE1 CEBPB SQSTM1 ADD3 TTC39C PSMA4 MZT2B RAB5C SYNE1 JTB PASK SRSF9 RASAL3 TCF7 SLU7 ITGB1 MRPL11 TXNIP RPL7 SORL1 BRK1 POLR2I MAPRE1 YWHAQ FAM177A1 CCM2 CLDND1 DGUOK BRWD1 ELF1 KIF5B PPA1 PAFAH1B1 FCMR LAMTOR5 PRP4K GNB2 ICAM3 MLXIP SRP72 ENSA OST4 LIMD2 COX5A NONO SEPTIN1 CIB1 COX19 AKAP9 APH1A NDUFC1 TSPO TC2N TRABD PSMA5 VAPA CLIC1 DDX3X TMEM59 DYRK2 SSR2 MLF2 COTL1 RPL8 RASSF3 IFITM1 EIF1AX RBMS1 JMJD1C SNRNP70 UBE2N HAX1 ARPC3 DNM2 DSTN UBL5 CD55 IDS YWHAB NDUFB10 SRSF5 GZMH SFXN1 PPP1R2 AKAP17A TCF25 PSMG2 SELENOH RAB7A CEBPZ ZC3H13 FDX1 DDOST EIF5A EIF2S2 CD27 TMEM248 DHX36 BAZ1A ANAPC16 RPL27 RPLP1 MCL1 FAM204A RHOF NDUFA3 FIS1 TBC1D15 CITED2 PLAAT4 PIK3R1 COPA SNRPB H2AZ1 ZNF638 SEC61B DDX46 NOP56 URI1 GPR183 GRAMD1A PHF1 DNAJB1 AKIRIN1 SNW1 MXD4 SRGN MIF ZEB1 PSMD7 EIF4A2 TBC1D10C DNAJC19 REST TRAPPC10 PABPC1 PPP1CA ARPC5L ATXN7 SSU72 SEC11A CD2 ATP5F1C EIF3A ANP32A UFD1 CFLAR ARRB2 TMC8 CHMP3 RPL10 COX7A2 CALR ATP5MC3 PCGF5 PPP4R3A USP3 HSPA5 PPM1K SYAP1 CCDC66 RPS26 MRPL43 CIRSR DHX9 CCT3 RPS12 OGT BAZ2A RPL18 ANKRD36 POLR2K LSM7 WNK1 EPC1 SDHA H2AZ2 TMEM165 CREBRF TECR SLTM MT-ND4 KLF13 POLE4 SESN3 RPL5 SUB1 NDUFS7 RPS18 TRMT10C CNBP FRG1 SS18L2 SNX9 CSNK2B MT-ND2 MT-ND6 SMG1 MAPK1IP1L RPS3 SNRPB2 SF3B1 RPL22L1 BUD31 CNOT2 GZMM RBM5 MRPL54 MARCHF7 XRCC5 BRD7 MTERF4 CREBBP ANXA1 PRR13 DYNLRB1 DAZAP1 ITGB2 MED10 AMD1 CDV3 RNF168 YY1 RPS19 PRRC2B TSC22D3 TTC14 MAP2K2 PPP4C MFF ARPC4 PRKCH AUP1 METTL9 RPS13 CYTIP UXT GIMAP7 MBP LPXN DNMT1 DAD1 CD81 ZNF292 ITM2B CCT4 AP2S1 SNU13 IKZF1 THAP11 TOMM20 IREB2 LONP2 FTL FAU NDUFA11 RASSF5 PFDN1 FLNA GABARAPL2 WASF2 HLA-B SNRPE COX8A CHD1 SRSF10 ZC3H15 CYTH1 LCP1 TOMM22 BBLN MAGED2 EEF2 USP34 CLNS1A RNF213 LDHA HSPA9 PNN LSP1 NDUFB4 ATRX RAB11B REL RBIS NDUFA1 RPL19 ASXL1 CCDC12 TLE3 ZNF276 VPS51 DPP7 MYL12B NFKBIZ DDX18 RPL23A PYURF RBM6 XRCC6 USP15 ANKRD44 TBL1XR1 R3HDM4 VMP1 NUCB2 SMAD7 SRSF11 ARGLU1 RAC1 RPLP0 PPCS COMMD2 SNRNP200 KTN1 RAC2 TAF1D MRPL9 NSMCE3 RAP1B HCLS1 RPL23 EMC4 CCDC59 RBBP6 SYNE2 GABARAPL1 ATP5F1B TMEM230 RPS6 ENY2 ERH TLK1 CWF19L2 S100A4 SFPQ LAMP1 CLEC2D TUBA1B EIF1 SEPTIN6 KPNB1 WIPI2 GDI2 RAD23A MAPKAPK2 CCNDBP1 EIF4A1 BCLAF1 CD44 DGCR6L SRSF2 DDX39A BCL9L EIF3L TRAF3IP3 CWC15 ATP6AP2 SSBP1 CSNK1G2 TSN UBA52 FAM133B ARL6IP5 PAN3 WIPF1 BTG2 JUN SNX6 ACTR3 G3BP2 FMNL1 TERF2IP DDX24 CASP4 RPL37A YME1L1 EIF5 OFD1 CCT6A ZNF800 TRA2A UBE2G2 ZC3H7A CHMP4A SMCHD1 REEP5 MPHOSPH8 CD74 CD47 NEDD8 HERPUD2 GTF3A OLA1 SPCS2 ABRACL GPX1 NDUFS5 SELENOK FTH1 FGFBP2 DNAJC8 GSPT1 RBM8A DHRS7 COX4I1 HBP1 IFITM2 GLG1 DDIT3 RPL6 BTN3A2 SERP1 RPL39 NDUFV2 LRP10 CD37 PCM1 MORF4L1 ARFGAP2 ANKRD49 EPB41 RBM4 CAST HSP90B1 MT-ATP6 NOP10 TXNL1 ATP5MF PAIP2 C11orf58 WBP11 KLHL24 NDUFAB1 CAP1 ARPC2 ATRAID ATP6V1G1 HERC1 SIVA1 LSM3 PKM TUFM CCL5 CD5 HNRNPM LARP7 KLRB1 TRIR PTMA SAT1 LEF1 EIF3I UQCRC2 STK17A TPM3 RACK1 RPL17 CDKN2D PPIB PPP1R12A SLC38A1 RNPEPL1 RPL7L1 SDCBP CACYBP RBM3 LRRFIP1 FOXP1 NCOR1 GYPC SRP9 OGA DUSP1 CERK ZBTB44 CSDE1 PCBP1 ACTN1 TMBIM6 ACAP1 ST13 RPL26 PPHLN1 APRT CST7 SEPTIN7 RPSA ITM2A PSMB8 SLC38A2 HADHA NLRC5 JOSD1 AKAP8L HMGA1 HINT1 HNRNPD RB1CC1 ATP5MJ MT1X NEMF FNBP4 CGGBP1 EAPP SBDS DGKA IQGAP1 BRD4 YIPF4 SNRPG PCSK7 ZFP36 MTCH1 EMC3 YTHDC1 CCR7 FKBP8 ATP5PF MCUB SF3B5 IL16 MATR3 UBA2 BUB3 SON CLTA SINHCAF VAMP2 MPC2 SSB FXYD5 CTDSP1 PACS1 P4HB SRP14 KIF2A SMARCA5 CHURC1 CXCR4 EIF1AY SEC61G RBBP4 TES TRAPPC1 CDKN1B IRF2BP2 MRPL33 PRDX1 CIAO2B CD7 TAX1BP1 SRSF6 ADD1 CD8B AAK1 SF3B2 HNRNPU ODC1 AFF4 PRDX6 NDUFA10 HIGD2A PDCD6 TAOK3 UBXN4 GNG5 TGFBR2 SH3BGRL3 PCNP HLA-C CD3G TOX4 BAX HSPD1 VDAC2 UPP1 IGBP1 PDE4D CAPZA2 CUL3 APBB1IP WSB1 RPL22 RPL41 THEM4 MPHOSPH10 DUSP2 SAMHD1 USF2 CCT8 SP100 SEC11C EVI2B SCML1 TGIF1 BIRC3 TUT4 PITHD1 PSIP1 POLR2L IL6ST CD46 PJA2 POLR2J RORA S1PR1 TXNL4A RPS28 SVIP CSNK1D GGA1 SKIL CTSL FYN PIM1 STAG2 CAND1 HNRNPK SYF2 ACTG1 FAM162A MXI1 BLOC1S1 ERBIN RPL32 ITGB7 LENG8 PAG1 PSMB1 HSPE1 EEF1B2 TMED4 RTF1 SYPL1 RPS20 RAN PSMB9 CYLD CD3E UTY TLN1 ISCU GNB1 CHMP7 SAMSN1 MKRN1 NUCLEOLIN MYL12A HP1BP3 CASP8 BCL7B SUN2 SEC62 GNAI2 COX16 PGLS SELENOM NDUFB9 PPP2R5C SH3YL1 ATF4 CD8A LMAN2 CALM3 ARF6 BLOC1S4 PSME1 BIRC2 PRMT2 RBMX MAP1LC3B EMB PDCD2 MEAF6 KMT2A UBE2L3 MOB1A REX1BD ATP6V0E1 UQCRFS1 POLR2C RGCC PAXX RANBP1 BCAS2 SARAF H3-3B MT-ATP8 ABLIM1 APOBEC3G ALKBH5 PRDM2 MDH2 ZBTB1 SNRPD2 RPL37 DNAJA1 PNPLA2 ELF2 HNRNPH3 RCAN3 MAP3K2 HSPA8 RNF126 ANP32B SOD2 STK17B HNRNPC NIFK CD164 DDX21 EWSR1 RPS24 SERINC5 ID2 IL2RG FGD3 PTPRCAP EZR RPL35 MRPL52 MSL3 NDUFA6 TRMT112 RBM17 PPDPF IRS2 POLR1D CDK11A NDUFB2 ACTB S1PR4 TSPYL1 SET TCP11L2 ANAPC5 IL4R SURF1 SRSF7 CD69 C6orf62 KRT10 TRAM1 CLK1 CDC37 MOAP1 TAGLN2 DBNL RPL24 IL32 RPL4 ACP1 TNFRSF14 HMGB2 UBTF RAB21 CFL1 STK10 ATP5PB CYRIB CCNL1 SH3KBP1 NSA2 RPL21 PRPF8 FLT3LG GMFG RPL7A ARHGAP15 RIPOR2 AP3M2 POLD4 LGALS1 SCP2 RNF115 ARLN TNRC6C PAPOLA SPSB3 ARF1 SKP1 ATXN2L EIF4H MPC1 FNBP1 UBE2D3 CTSS PPP1R7 NDUFB7 RICTOR GRB2 SUPT4H1 PHIP TSPAN14 KMT2E STRAP MRPL21 CD48 SMIM7 SF1 WDR33 YPEL3 ARL6IP4 ABHD17A RNPS1 GNAS ZNF394 CLEC2B ILF3 CD247 AIP PSMC3 ZC3HAV1 VDAC1 GCC2 TRAPPC2L PFN1 N4BP1 SAFB2 CCDC85B MDM4 RPS15A RPS4Y1 CRIP1 PPIG XBP1 HMGN3 YBX1 NASP ANKRD12 C1orf56 MYL6 RPL9 RBM25 NR3C1 ARHGEF1 NAE1 COX6C COX7A2L NDUFB11 CRBN FXR1 BRD2 ANP32E ATF6B HIF1A HERPUD1 H4C3 TSHZ2 THUMPD1 UBC CTDNEP1 MAGOH DNPH1 EVL ATP6V1F RHBDD2 GGNBP2 PPP1CC CREBZF ZMYM2 IER5 JAK1 NAP1L1 RPL18A LITAF AKNA RPS14 TSPYL2 SUMO2 RPS2 DNAJA2 ATP1A1 FBL RASGRP1 PKN1 RPS25 MED4 PSMB7 PRRC2C DNTTIP2 GSTP1 RPL15 PHC3 HLA-A CNPY3 LAPTM4A COX6B1 RESF1 GADD45B DCTN3 EIF4B SMIM26 USP16 KANSL1 NOL7 RPS19BP1 MRPL20 C9orf78 DEK IER2 RPL27A EIF3F LDLRAP1 PEBP1 CYCS MT-ND1 STAT3 PA2G4 CCNI AURKAIP1 HNRNPDL NDFIP1 JUND LRPAP1 RPS7 RETREG2 KPNA4 RPL13 SELL STK4 CREM ARHGDIB COXFA4 IDI1 DENR NFKB2 ACTR2 CENPC PBXIP1 PSME4 PTBP1 PCBP2 PNRC1 GPBP1 MAX MTDH OAZ1 DOK2 RALY CD96 PUF60 RPL3 CCND3 ATP5ME FOSB MLLT6 ARHGAP45 ZBTB7A MED6 GPSM3 ZNF655 CAPZB FUS MRPS15 SELENOF NDUFS6 TMEM243 KDM6B EFHD2 HECTD1 KDELR2 PITPNC1 ATP5IF1 HNRNPA3 ENO1 RHOA TMED10 PCF11 RPL12 EIF1B DAP3 PPIA EIF3H COX6A1 CNN2 N4BP2L2 RPS8 MGAT4A CHCHD2 ATG12 BSG ERP29 NDUFA13 RPS27 USP36 OCIAD1 LCK KDM7A YPEL5 GPX4 TMEM204 PGK1 ANKRD13D PPP1R15A LBH PPM1G BEX4 WBP2 WTAP CCZ1 RPL30 HDAC1 MED15 FAM107B HNRNPA1 GSTK1 RNF216 SPOCK2 CALM2 DDX5 GNPTAB ELOB RPL35A RPL36 EEF1A1 CMPK1 SP3 TNFAIP8 COPE SRSF3 ZFP36L1 MRFAP1 YTHDF2 ITK NUMA1 CCSER2 ARHGDIA APBA2 ECH1 SNRK CCNH ATP5PO LNPEP CALM1 CCT7 VIM SKI C19orf53 LEPROTL1 LUC7L3 PARK7 MZT2A IRF1 NSD1 ATP5F1A PAK2 SNRPF TMSB10 JUNB DGKZ SFI1 CANX TKT MT-CO1 RBPJ PRKCA SUPT5H RPS29 MRPS7 THOC7 ARRDC3 LTB STMN3 SERF2 DUS1L NUB1 EIF3D PRDX2 SUMF2 SLC2A3 EIF3K BUD23 SNRPD3 TMED2 RBM39 HLA-E ARHGAP9 AIMP1 RPS27L PIP4K2A RPL11 TMEM50A NDUFA12 TNFRSF25 PSMC5 DRAP1 STUB1 SEMA4D VSIR WDR83OS MT2A NBEAL1 FOS AQP3 OSTC FOXN3 RNF145 RPS15 PET100 YWHAZ HNRNPA2B1 PLAC8 CHMP4B SAP18 ARPC1B GADD45GIP1 MBNL1 PFDN5 NOP58 CIRBP CSGALNACT1 TMA7 RPL29 GOLGB1 MBD2 APEX1 MRPS21 RPS9 G3BP1 LAMTOR4 PHF3 ALDOA U2SURP MT-CO3 AP2M1 RBM38 SPCS1 MARCHF6 ALOX5AP PHACTR2 BIN1 GON4L EIF5B UBE2I BOD1L1 NSD3 IK ZNF207 XRN2 SIGIRR KLF3 ATP5PD EID1 ELOC SLIRP EEF1D SERPINB1 ARPC5 DNAJC7 PRKAR1A PIK3IP1 RSL1D1 CUTA SLC25A3 ARID4B SFSWAP YPEL2 SLC3A2 NUDC ITSN2 RAP1A ANKH CDC42 PSMD6 RPL14 GTF2I FBXO7 HNRNPA0 H1-10 ATP5F1D RPL10A UGP2 STAT4 RPL36AL DDX3Y RTRAF RPAIN HLA-DPB1 GBP2 FYB1 PMEPA1 EIF3M PSMA1 HNRNPR RPL28 KLF2 NAP1L4 UQCR10 GLRX5 STMP1 TGFB1 RPS3A SMAP2 PGAM1 S100A6 LSM4 POLR2J3 RHOG CD53 MFNG COMMD6 PSMC1 NDUFC2 KLF6 DYNC1H1 DIP2A TBCC ZFP36L2 LSM14A MRPL57 VPS28 CBX3 NIPBL MAF1 AKAP13 TMC6 RPS23 THRAP3 NR1H2 RPL36A ESD SSH2 ARL4C RELB TLE4 COPS6 CORO1A CCNG1 CTSD SUMO1 SELENOT
